Gene lists read by software from the paper's tables and supplementary files (Rummagene). Names were converted to human gene symbols, whatever the organism studied; row order is not kept.

Genes (13): SETD2 VWDE ZFHX3 TP53 IL6ST PREX2 SPEG MYH14 HERC2 GLB1L3 MUC6 ATR ZSCAN26
Column: 41467_2023_44159_MOESM4_ESM.xlsx-Supplementary_Data_11-Supplementary_Data_11_Significantly_different_mutated_genes_between_early-stage_and_advanced-stage_ccRCC_cases
Caption: conducted transcriptomic sequencing (RNA sequencing; RNA-seq) of 287 Japanese RCC cases, including 258 ccRCC, **1**  Supplementary Data 1–25

Genes (8): TP53 YLPM1 BAP1 ZNF835 ZFHX3 TOPORS SPEG ZNF831
Column: 41467_2023_44159_MOESM4_ESM.xlsx-Supplementary_Data_12-Supplementary_Data_12_Significantly_different_mutated_genes_between_ccRCC_with_necrosis_and_without_it
Caption: conducted transcriptomic sequencing (RNA sequencing; RNA-seq) of 287 Japanese RCC cases, including 258 ccRCC, **1**  Supplementary Data 1–25

Genes (876): ABR CYP4F3 CD28 CD69 CCDC146 SAMSN1 RGS3 C5AR1 POLI GFI1 GLCCI1 NAMPT CXCR2 APOC1 WDR89 LPAR5 SELPLG CEP78 EGFL7 NPAT PAG1 IL10 SMAGP BCL6 FCHSD2 NPHP4 RASGEF1B CLEC12A ARHGEF18 MAEA DTNB S1PR2 RNASE10 LRRC27 MALT1 SLC2A5 DUSP22 CCN4 GPR146 ATP6V1G3 DNAJA2 EMB TBC1D7 PHF12 FCN1 SELL CYTH4 KRTAP12-3 TMEM156 PRKAG2 SLFN12L CEACAM4 GGTLC1 PTAFR FLI1 OLAH CD53 LIMD2 PARVG KIF13A COPG1 HNRNPUL1 MTF2 PAQR8 TMPRSS13 TNFSF14 SBSPON KLF10 UTS2 TTC7B PCBP3 TREM1 FAM107B MBNL1 PTPN22 CD72 KIAA0040 RCSD1 APOBEC3H SLC9A8 TRAF3IP3 MAN1B1 NSD1 CD44 FGR JAML NEK2 ARID5B TAF4B SIGLEC7 SLC35G3 CSF1R RGS1 PPP1R21 ARHGAP30 CD300LB DDX6 DOCK8 CCBE1 DHX34 ZNF365 GPR18 PPP1R16B NOL4L PIK3R1 STK17B MBP SARDH PRDM1 REEP5 GPI DYNC1LI1 IFT74 KLHL6 PKN1 MCM5 ITGB2 SP110 FBRSL1 PARVB ALKBH3 ADARB2 IRAG2 ATP1B1 CCDC91 RASSF2 CISD1 MOB3C CPXM2 NMUR1 MICAL2 PREP SLC38A10 TREH CMIP AKIRIN2 CCND1 CSF3R ZNF770 CD2 ADAM8 KCNE3 CYP11A1 GNGT2 TM9SF2 RAPGEF1 RFTN1 PLCB2 EPG5 G3BP2 PTGDR MAP4 ARMC2 PLCG1 ANKDD1A CEP295NL IL21R DPEP2 JAKMIP2 BCL11B GIMAP1-GIMAP5 CLEC4D ITPKB PRDM8 IGSF9B CD48 FHL2 RNF166 NKG7 PLXND1 CLEC7A ADORA2A P2RY10 GARIN3 FAM78A KCNA2 IL10RA NINJ2 RAP1GAP2 ZBP1 BRD1 FCHO1 DUSP1 S100B IL3RA REXO1 GFOD1 CACNA2D4 MTSS1 PARP8 CD37 GZMA CDYL MEAK7 NSMF SLC39A13 MYO1A PDE4A CYTIP HNRNPC DNAJB6 P2RY2 MFSD6L MLC1 PTGER4 HERC1 GRAMD4 FURIN A2M PSD4 HS3ST1 CDC42EP3 TC2N MYADM MRPL1 ZBED2 MCM3 GDF10 ACSL6 SNAI2 DDX47 CCR5 IL12RB1 ISG20 DAXX ETS1 FYN TRABD2A KRTAP16-1 SETX GPR6 PRKCB CCN6 BTNL8 CCL4 CEACAM1 ATXN1 GRM4 LRP8 EPAS1 PTPN7 ZC3H18 FOXO3 SASH3 LIMK2 FGD3 GPR65 FCER2 CCDC88B OSM SLA2 NCK2 SMG6 TNIP3 NDFIP2 TTI2 NFAM1 SCML4 SMIM35 UBASH3A VNN1 MAD1L1 LYST ZNF652 NLRC4 GIMAP7 CCDC167 EVL SCGB1A1 PTPN4 CUL1 GALNTL5 RHOH CERK LRRN3 DUSP2 SLAMF1 ANXA5 FAM133B SYK SMAP2 RCN1 RASAL3 MYO9B DAB2IP ASAP3 RNF144A EVI2A ERAP1 EPHB3 TGFBR1 SP140L TOGARAM2 DOCK2 LILRA6 ADGRE5 TYROBP CD93 CFAP92 FNBP1 NEDD9 MAP2K2 SH2B3 SMPD3 HLA-DRB5 APOBEC3A_B VCAM1 GIMAP4 SLC6A6 MSANTD1 RIPOR2 SP4 DGKZ NDRG1 SRGN GSE1 DAPP1 DOCK10 IFNGR2 CYB561A3 EIF4E3 AMPD3 CREM FAM9C GAB2 ARHGAP18 LASP1NB ADAP1 USP3 CRYL1 MPEG1 ICAM2 CLMP SIRPG RGS13 LTBP4 BATF IL1RN HSPA8 ARHGEF3 RASGEF1C CERS4 VWF RAB10 IFI16 SEPTIN9 HLA-DPB1 MCTP2 SCARF2 ATP5MG CD207 KCTD16 ST8SIA4 VCL TRIM69 LPP NCKAP1L ZNF831 C10orf105 CD300LF NNMT ANO5 TREML2 WNK1 EPS8L3 CYRIB SLC14A1 DOCK9 C5AR2 S100A8 QTMAN C10orf71 ZFP62 NIBAN1 EXOSC9 MNDA RNASEH2B SRPK2 ORAI2 GAA SUB1 FASLG DNAJC5B PIAS1 NPEPL1 DUSP10 SDC3 ACSL5 CARD11 DNMT3A ACSS1 LSP1 AP3M2 TPRG1 RPA3 LTA4H ITM2B C11orf21 PRR5L C19orf84 VSIR DIPK1A EDN1 AGAP2 GALNT2 ITK NCOA1 FOXP4 PRNP PRKAR1B LAX1 ZNF318 AOAH FAR2 RGS6 GRAMD1A OLIG2 TRIM36 CD244 BCAR3 PIEZO1 SH3BP1 COL6A3 NUDT16L1 IL2RB NCF4 SORL1 PPARGC1B CCL5 APOL3 FILIP1 HCK PIM2 IFNAR2 BST2 CD38 ZNF710 TLR2 JAK2 ARSG SPATA13 NTM ADTRP FABP7 HBS1L TRIM39-RPP21 ADGRG1 PGAP2 RASA3 LY75-CD302 AMZ2 TIGIT ALPP MARCKS PRDM11 ICAM3 CTLA4 SEPTIN6 CNOT6L ITGAM ATP8A1 MTG1 ACSF3 CABLES1 SPG11 FPR3 PARP1 RGL4 HLA-DPA1 SSTR3 GNB4 MIB2 NLRP1 SEMA4D TRIM14 NLRP3 CCR6 CXCR4 PCBD1 FOXP1 HIVEP3 NBEAL2 SEPHS2 PADI4 TULP4 RNF145 SUCLG2 LCP2 ATP2B2 GLMN GZMB CLEC2D SLC4A8 PIK3CD SYNE3 SAMD3 GNAT2 DDC TRAT1 GIMAP2 APBB1 ADA2 PEMT ALOX5AP TPCN2 IQGAP2 GMFG SLC7A5 NFASC SLC44A2 FAM120A CREB3L1 CD47 TRIM25 MATK AMD1 TNFAIP8 SEC31B SSR1 NRXN2 C12orf76 RALGAPA2 SLC44A3 NABP1 MOB3A MPHOSPH9 CD52 BIN2 SKAP1 LMNB1 CD84 SEMA4A ATXN7 RNF24 TNFAIP2 PYHIN1 GALM SLC2A3 PLXDC1 SLAMF7 NLRC5 ADO TRIM33 F12 GSAP RPS6KA1 RUBCNL GRK6 SDC2 CHN2 LAMB3 TK2 CPLX2 H3-3A TGM3 DDHD1 LMX1B FMNL3 GPR88 TOP1 CIITA CD83 ETV5 TFF3 MAP3K6 CCR3 KCNMB1 HAS1 PIK3CG TAGAP HIF1A IER5L MAP4K4 EGR3 CST7 CD8A STT3B IKZF1 GGACT FCMR CD247 SH2D2A TMEM154 SFMBT2 KIR2DL1 HLA-DOA BAZ2B CORO2A SLC24A4 SLC23A2 PITPNM2 RAB3GAP2 ACAP1 RXRA ITGAX C1orf162 FERMT3 CXCR1 ZMIZ1 TLE3 TRPV2 DUSP5 NMT2 GPR141 CLEC16A RGMA ASMTL YARS1 SLC15A4 RAB5IF PLXNB2 TNFRSF13B ATOSA TM4SF5 SOS1 IQSEC1 PRKCQ JMJD4 GPR160 CD3D RMI2 DNM2 CORO1A MMP2 CCL20 EXOC4 TAB2 SIGIRR CCL3 SPI1 HLA-DQB1 PHYHD1 ST3GAL2 CDH23 CDC123 PLXNC1 DARS1 VAV1 ST6GAL1 N4BP1 XAF1 NIBAN3 GPR35 BPI ABHD6 HKDC1 TBC1D2B IL2RA IKZF3 IRF2 PDE4B SEZ6 DRD3 RAC2 OLIG1 TNFAIP3 IGLL5 SLAMF6 PTK2B TMCC3 ITGAL HLA-F SIGLEC12 TRAPPC10 GPR55 GAS7 GNG2 ARHGAP9 SPMIP3 GATAD2A ST8SIA1 CD27 ADAM19 FAM8A1 MAFB GPIHBP1 CDV3 IVD CARD16 FMNL1 TRPM2 RUNX3 LBR CRTAM LEP CD5 STARD13 MEI1 HLA-DQA1 RNF152 CD300A NKX2-2 CRLF2 FOSL2 CASTOR1 CCDC88C SIGLEC6 STAT6 VSX1 GRAP2 GALNT6 ARHGAP25 RGS14 IL27 SRBD1 GPR68 RIPK2 BCL2L14 LPCAT1 PLCXD2 ELMO1 FYB1 MXD4 RASSF5 ADD1 LPIN2 TNNI2 GBP5 HPS3 DUSP4 CDK17 TAS2R40 PIK3R5 SYTL2 PCNX1 STPG4 MYO1F CNIH3 ASAP1 RTN4 MMP9 MPP7 STK4 OOEP GPR107 APOBR CFAP45 TGM5 LANCL2 CBFA2T3 SPIN1 GPR132 CSF2RB TNFSF8 RUNX1 CD79A PRKCH SLC39A10 VAV2 RANBP6 PPAN ELAPOR1 TMEM131L DHRS3 ZPLD1 SACK1D DOK2 B4GALT3 RHOQ MSMB FHAD1 LAPTM5 PTPRC TCF25 AKTIP KIAA1671 TMPRSS4 PIP4K2A PRF1 CCDC69 ERGIC1 GMEB2 SNRK PSMA6 TINF2 TSPOAP1 LCP1 CD3G DHRS12 YPEL1 ARHGAP15 SBF1 NFATC1 LECT2 CELF2 MAPK13 CCND2 PSTPIP1 KCMF1 TPCN1 INPP5D RALGDS SLC43A2 ADSL ASB2 CEP128 NDEL1 ARAP3 TPM4 GPR174 CD6 MOB1A MME DNAH17 PCED1B USP36 LYVE1 EPS15 PSME4 ITGA4 TXNRD2 MYO1G SLC25A19 FRMD4B CDK6 E2F3 PLXNA2 PHF21A CEACAM21 IPCEF1 ZNF200 RESF1 SNX20 CHRNA9 DTHD1 ANKRD44 MX2 STAT4 NRXN1 ZNF532 MDFIC LY9 ADCY7 PREX1 LTA PTPN6 NUP210L GTSF1L CDC42SE2 OAS2 AIM2 NCR2 CSGALNACT1 GBP4 TGFBI SLA TNFRSF1B SERPINA1 LTBP2 ABLIM1 RAB7A TNFRSF9 CSF1 HERPUD2 KIF21B CHI3L2 VXN PLEK PXN RYBP FBH1 PCGF5 CXCR5 FHIP2A THEMIS PRMT2IP MTUS2 IL16 CP CD200R1 TNFSF9 RIN3 NEK6 TLK1 SVIL TMPRSS11E
Column: 41467_2023_44159_MOESM4_ESM.xlsx-Supplementary_Data_17-Unnamed_3
Caption: conducted transcriptomic sequencing (RNA sequencing; RNA-seq) of 287 Japanese RCC cases, including 258 ccRCC, **1**  Supplementary Data 1–25

Genes (782): CPT2 MAP3K13 ERRFI1 S1PR1 CCM2L TDO2 IGSF9B ANKIB1 CIMIP4 TBL1X CA9 HLA-DRB1 LPCAT1 PPFIA4 UGT1A1 ZNF395 SPRY4 GSTA2 ZFAND2A ARHGEF16 HERC1 ABCA4 FOXL1 POMP HMOX1 CLDN15 KIF3C MCHR1 DOCK6 STARD13 CCDC149 BATF3 IP6K3 SEMA6A INPP5D TEAD1 TUBA8 RSPH9 FIGNL1 MEIS2 TRABD2B NRARP CASKIN2 MBP THRAP3 RALGDS TIMCC RHD AFG2B ROR1 UBAC1 EVA1C TNK2 AOC1 LTBP4 LOXL2 NRL ARHGAP22 GNRH2 ATP5MGL MBNL1 CCR7 RAB11FIP5 NEDD9 LYRM2 PEPD PDLIM1 RAPGEF1 GALNT10 ATP11A PDZD8 MTSS2 NUDT16L1 ACOT6 PDK4 SOX18 SCGB2B2 SIDT1 TBC1D8 ASPA DPT POLE TLE3 SLC45A4 STC2 ABLIM2 MLYCD STX12 RFPL3 SLC29A3 FAM120B SMCO4 EML1 SYNDIG1 FAM20C ANXA4 APLN TRIB2 SLC38A2 OPRM1 RBM33 GSTA1 ASAP1 GPER1 NFATC3 HELZ PAG1 KCNMA1 SLC35D4 TMEM80 AOAH ITGA5 TCEA2 F2RL3 KSR1 SHROOM4 MAB21L4 KLHL6 ECRG4 DAPK1 RGS7 PDE7A HAUS6 OAZ2 ZNF516 AUTS2 PFKP FLT1 SMARCD1 ABLIM3 FADS2 SNED1 OLFM1 RGS10 C10orf120 ASH2L PDCD6 TSC22D3 XPNPEP1 ALDOB ELL DNAJC16 KYAT3 ZBTB7C ASPG ELP3 PTPRF CRIP1 CDON DEGS1 C1GALT1C1L SLC5A1 PPFIA2 UBXN6 CES3 EPHX3 USP2 ADGRB3 GUCA2A CDK18 BOD1 IL1R1 PHRF1 C14orf119 ADPRHL1 IFT140 AFAP1L1 CFAP126 PWWP2A KIAA1671 TSNARE1 SH2D4B BMP2 TMEM37 SYT7 RMI2 SH3PXD2B PIEZO1 TGFA UGT1A3 KIF26A DHRS3 ACCSL ZNF79 HMGN3 SLC2A3 MYO1G SLC5A12 NUDT5 POU5F1 BLM MED14 CHD9 ESAM CLPTM1L SCLY KIF21B LGALS9 MME HPCAL1 TIMP3 ANPEP GRXCR1 SLC24A5 TMC1 PLIN2 IPCEF1 ENO2 TULP1 GATM TMEM268 PIK3CB SERBP1 ARHGEF18 CABIN1 CEMIP2 ZDHHC11 IGF1R DCLK1 CALCR KCNK9 RAP1B WWC1 SLC2A5 BAHCC1 A4GALT SPTLC2 RNF213 CASZ1 LHFPL7 NIPAL2 SH2D6 GSDMD ZNF142 TRAF3IP2 SUSD2 KLF11 AKAP8 CHID1 MAST4 AMN TGIF1 STK32C ADCY10 UGT1A9 SOX13 MEGF6 VWA5B1 HK2 EDC4 TSPAN32 TPPP KCNK3 HLX TRAK1 DDX10 LGALS4 EGFR DDR1 RBM26 TGFBR2 TNS3 ZEB2 DNAJB13 LASP1NB SYT5 TCFL5 CHERP SERPINH1 MTMR2 ADORA2A SLC16A2 CLPB TXNDC2 CCR6 DGKD ELANE BMP2K CYB5R3 ABCG2 IFFO2 JAM3 KCNG2 B4GALNT4 SERPINE1 KCNIP4 CAMK2D GJC2 ADGRL4 PITPNA SH3TC1 ZNF704 CORO2A SLC5A9 PEDS1 PRNP SUGCT SFXN5 TCF7L2 SLC6A3 PTPN1 GPX3 ACTA1 L3MBTL2 CCDC91 BDKRB2 INHBB ARAP3 PLET1 MGAM GOSR2 VWA1 FAM149A KANK1 TSPAN17 PRXL2A CLSTN1 RALGAPA2 ITIH5 MED15 ENDOV SREBF1 DNAAF5 ARK2C GRHL3 PLPP1 CHI3L1 ANGPTL4 LPGAT1 PM20D1 RBP5 ASCC1 OSBPL5 OBP2B FSTL1 SBNO2 NLN MTSS1 ALDH4A1 ADAM19 TIE1 RPS6KA5 NAPEPLD GRIA4 DAB2IP CMIP FABP7 MICAL3 IFT122 ARHGAP26 CASS4 NAV2 HILPDA IFNK PLEKHG5 COL6A3 OSMR CCL2 ASMTL GSE1 SLC38A4 BCAS3 PDE8A CDS2 MIDEAS PTPRE GNAS SCN9A ZNF22 NCK2 METTL1 ZNF251 ABCC3 PPARA SLC22A16 SLC35F6 TLL1 RASA3 PRKG1 HDDC2 CXCL12 ACTN1 NPAS1 FOXS1 PDE9A IL24 ASAH1 STC1 MBIP FGF14 PHLDB2 GARIN4 HSPA12A RD3 C1orf21 GRID1 SYN3 COPS8 C1QL1 MAP3K20 CPXM2 FGF11 EIPR1 GPC1 KAZN CAVIN2 DUSP6 MRPS10 CES4A PDZD2 CCDC167 EPB41L4A XXYLT1 WDR5 MACROH2A1 TTC39C CYP4B1 PLPPR1 CXCR4 GRAMD4 ADGRG1 PNOC SH3YL1 SLC23A3 TST LOX MARCHF8 HIVEP1 STOX2 LRRC14B NFIX SOX17 ARSG RARA SLC6A7 DHX15 FAM120A ELAVL3 IFITM1 CLEC1A PHYHD1 NINL HRH2 DNHD1 CLDN34 ADD3 BCLAF1 RXRA SYNPO RNF152 SP3 KLHL29 FHAD1 LDLRAD4 TMEM204 IGFBP2 TTC7A ECSCR SIRPA PLXNA2 MAGI1 ARVCF CAMK2B GOLGA5 ZFTA AGPAT3 TERT MAFA PXN ALDH1B1 ZNF423 FBXW11 GABRB3 FAM161B CASTOR1 OPALIN ADTRP KIAA1217 U2AF2 SLC16A1 SAXO6 SZT2 ADIRF BARX2 SLC34A3 BAIAP2 CLIP2 C11orf96 KDM4B ANXA5 UBR4 APLNR PTP4A3 COL13A1 DNMT3A NMNAT2 SLC4A11 PDE10A MTMR6 STRIT1 FBXW4 UBA5 PLA2G4C AKTIP KIF23 MRPS18A CNOT11 JMJD4 TPD52 HSPG2 IQSEC3 PDE4C NR2F1 OPCML CDH11 SLC2A1 DAAM1 KLF9 CLEC14A EPS8L2 CFAP144 HLA-DQB1 NEURL1B NTM C3orf18 GATA4 CDCA7L SAYSD1 ZNF750 KCNJ3 PLCB1 CORO2B GALNT9 CAMKK2 ADCY5 FAM107B MXRA7 MED13L SPINK5 ZNF573 RORA CTDSPL SEC16B INTU PRKAR1B SPNS2 SH2D3C FOXC2 NEK7 TMEM123 BCL6 TMED7 NOS2 ATP6V0D1 MPPE1 PODXL GTF2IRD1 NFKB2 NMT2 SEMA4D ZNF875 MCM5 AKAP1 MGAT4A MYEOV GRIN2A MCF2L BAK1 MLN KANK2 GJD4 BCAT2 BCKDHA DIO3 NAA16 GAL3ST1 CEP250 ETNK2 WFIKKN1 SMIM20 SORBS2 TMPRSS3 INCENP CHAT DIP2C ESRRB CD93 EDN1 TULP4 PARD3B KIAA0232 SERPINB6 SLC45A1 SPTBN1 OBSCN GGT1 PFKFB3 PUF60 SPRY1 ADSS1 MSRA RASSF4 LRIG1 LIMCH1 SLC6A18 BHMT CDK3 P2RX7 UBD TNR HELT CLDN19 VSIG10 ZHX2 SHANK3 PNCK EGFL7 KCNK5 CDRT4 MEF2A SLC17A4 GPR146 MEOX2 IGFBP3 WDR26 ATP2B4 PLEKHG1 CAV1 ALPK1 ANK2 CCDC77 PWWP3B APOLD1 ASIC5 NRN1 ABCG1 MYOZ3 DNAH11 NR2E1 NOVA2 CFAP221 PCSK6 SLC25A34 SBSPON SMAD6 FTO PTMA PLG PINK1 EPAS1 CCL15 LGALSL EGLN3 CUBN UBE2D2 WSCD1 NCOR2 ANKRD33B ZFAND3 KANK3 RELN IFIT2 TBC1D22B VAV2 CRNN COLGALT1 COX18 TMEM191B KCNN1 AKAP11 LYVE1 MOB3A CAVIN3 ATP2B2 PABPC4L WNK4 CMBL ERCC4 NDRG1 PAQR7 PMEPA1 TEF PCDH12 ZNF32 CD9 STX16 ZNF618 STAMBPL1 SCAND3 CHST15 SLC47A1 ARHGAP28 GTF2F1 MPZL2 FMO2 AHCTF1 COL23A1 CACTIN ZNF486 TSPAN9 EZR SSBP4 ALDH3A2 JAG1 NOS3 VSTM2L TRIOBP PER2 TNS1 SEC14L2 UQCRHL GYPC CELSR1 GPI ATOH7 B3GNT4 CREB3L3 PIP4K2A NEK6 SLC4A4 SVIL TMEM45B MYO3B BPGM TMEM54 RSKR SLC35E2B ALDOC SLC22A5 XPNPEP2 CDHR3 C11orf65 SMTN DLGAP4 DSC1 TMEM44 BCAR3 ZNF440 PHACTR2 SYN2 RNF125 GLI3 TRAP1 SCD PLXND1 SLC6A19 SLC7A7 DICER1 TACC2 TUB DOC2B KLF2 KISS1R GLIS3 MARCHF6 EXOSC2 MRPS6 KRABD3 POT1 ERGIC1 AADACL4 MRTFB VEGFA ZNF638 CALD1 MKNK2 NEDD4L TRIO SEMA5B ALPK2 THBS1 NCBP3 RTN4R IFT80 HDAC10 SHMT2 ARHGEF39 DDC SOX4 COXFA4L2 JADE2 LGALS12
Column: 41467_2023_44159_MOESM4_ESM.xlsx-Supplementary_Data_17-Unnamed_6
Caption: conducted transcriptomic sequencing (RNA sequencing; RNA-seq) of 287 Japanese RCC cases, including 258 ccRCC, **1**  Supplementary Data 1–25

Genes (1121): LIPK DYDC2 FRMD4A MSC RAB12 VWA5B1 BOD1L2 GJB4 HEXB SLFN11 SLC44A3 BOC BRD7 GABRE MRS2 PDE1C APLNR SPINK2 KCNA5 ZNF770 OR2C1 SEMA3E PIEZO2 ST8SIA6 EPS8L3 TGM5 STAM KPNA1 HAS2 ATXN7L1 SPINK13 TMEM163 OLIG2 SLC13A3 PITPNM2 NFKB1 ERCC6L2 CNBD1 SAA2-SAA4 HAS3 CHORDC1 RAPGEF4 MAF ISL2 PABPC1 CYP4F3 CACNA1C PKN2 TSLIG3B KIAA1217 TAFA5 NT5C1B PRPSAP2 LRRCC1 HS3ST4 LRRC61 PRG2 JAK1 GSK3B NREP NRP1 CACNA2D1 MEFV INTS7 RANBP3L SMOC2 CALM2 MAP10 LAPTM4A C6orf141 NCKAP5 VAPA STK17A CFHR4 TTPAL BAIAP2 PASD1 IGFN1 ZNF703 CLK4 LYRM1 FGD1 IFT52 ADTRP NEURL1B GREB1 KLHL38 FAM174A GTF2B JPH3 PDIA6 PHYKPL GOLGA6L7 TMEM18 HOXD11 SPARC RGMA NPSR1 KCNS2 CSF1 PAX2 VRK2 NFATC1 DNM3 CST3 PLEKHG5 CYRIA KIF2A TXNRD1 FOSL2 DEK CRYBA1 ASS1 SEM1 KCNA10 MMP19 CDKN2AIP STING1 EXOC4 TSPAN8 VAV2 LRRC10 ADAMTS14 ARHGEF4 COL1A2 TRIM6 KDM3A SIPA1L2 FETUB TIPARP THPO SRRM3 GRHPR CALD1 GALNT2 PRMT6 ZFHX4 P2RY2 CDH18 HCN1 ID2 OPALIN B3GNT5 TNFSF11 DPY19L1 ALAS1 PIK3CB SPOCK1 ZNF32 PEPD IRX3 SLC35B1 IGFBP1 PNPLA5 PSMD7 ASB18 LRRC49 ABLIM3 FBLN5 NABP1 ANKS4B GRIN2A EPB41L3 TTC32 HMGCS1 ECRG4 IFT81 LAT AHSG STARD3NL PDE9A BNIP1 KCNE4 CALCA LPIN1 ALK DST MICALL2 HECW2 NAV1 SMAD2 PRICKLE2 NTF3 PADI2 CCDC88C HKDC1 DHRS7C SLC39A2 PRLR SLC37A2 OPRK1 PLEKHA1 SHISAL1 FAM13C CCL28 KLHDC4 NCK2 TBC1D5 BAIAP2L1 LTBP1 C5orf63 GFOD2 BPNT2 RALB XAF1 TENM2 NEUROD6 EFR3A COL10A1 SLC5A11 STARD13 TSPAN3 NPFFR2 DLG5 ZNF521 NR3C1 CLCN1 BMAL1 GLYATL2 SEMA6A BST2 MAP2 IGFBP5 CLMP STX16 CEBPD NOS1 FICD SLC8A1 CPLX2 NFE2L3 CCDC91 NCAM1 DNAH10 SEL1L3 WDR75 CTSV MAS1L CHST11 ZHX2 CHODL IPO11 PYGL POU3F4 LYZL1 FER IGDCC4 ALX4 EFEMP1 ARHGAP24 CDH17 FHOD3 NRF1 MEDAG CARD14 AKR1C3 FAM135A NAT16 SNORC FNDC3B CD300LD MAT1A C5orf46 RALGAPA2 FTO PSORS1C2 FXYD1 CHRNA1 EIF3B SLC22A23 NPBWR1 ACCSL CUX1 CXCL13 HIVEP3 PRDM8 CCDC174 SIGLEC9 CAV3 USP48 IVL DUSP23 CDYL CTBP2 INA PREX2 SLC15A5 LINGO1 TMEM26 RFLNA LRRTM4 GDF2 EGR3 PLCB4 XPNPEP2 DCLK1 LEFTY2 IGFBPL1 MYO3B PARVA LRP1 SERTAD2 TFIP11 CSRP2 RASGRP1 RTN4 ACADL CHN1 IRF8 PCIF1 OPN4 SOSTDC1 MREG PIEZO1 RND3 ANKRD10 MAP3K7CL SLCO2A1 NDP RASSF9 TIPE1 CDCP1 PDLIM4 PODNL1 PROM2 TICAM1 ICAM2 TTC1 PACRGL IGSF23 AGPAT5 MED12L SLC12A5 EN2 NOCT OBP2B FASTKD4 PTHLH TMEM184C ATF3 GRIA1 CTNNA2 HP CDH23 MRPL53 MCF2L2 MAP7D2 SELENOP CMTR1 IYD MAGEA4 TNPO3 ACHE MYL10 SMYD3 SCLY STX4 ALMS1 SLC26A9 KALRN LRBA NRXN3 SHROOM2 TACSTD2 TFF2 TIGD6 PDSS1 TAMM41 MYO18B ADRA1B DEFB135 ZNF782 TGFA CBLC TLCD3B NADK SFSWAP NRBF2 SMPD4 PADI1 AADACL2 FAM193B PRKCQ ATXN10 DNMT1 FRMD5 PRR16 SFI1 CPEB4 CAPZB CDH11 PTPRF ST6GAL1 KLK13 LPCAT1 SIAH2 NDN C18orf63 EN1 DGKI NPHP3 OSBPL5 SPACA7 DENND2B XXYLT1 PHLDA3 SLA MYC SLCO2B1 ZIC4 NSFL1C PPP1R1A CLYBL NR2E1 MUC15 TCF12 CPXM2 BRINP1 GHR RAB37 GDPD5 TMEM106B FJX1 APEH CCNE1 PCOLCE2 TRAPPC10 CTSE GALNT7 STUM SMIM32 SLIT3 SOX11 COX10 MAPK10 EVL RIPK4 RGS17 OSBPL9 ZNF804B KIF26B EML6 S100A8 POT1 PPP1R14D DYNLT3 CHRD CBLN4 GSTK1 MAP3K1 PHF12 PON1 PLEKHA5 LHX1 OTOS KIF6 ASAP1 WNT5B KCNIP4 FAM78B MROH5 KCMF1 MRPL23 EVX1 LCE5A EHF PCDH8 CRTAC1 IL20RB UBTD2 RHOB PCSK1 AFAP1 MARK1 ADIPOQ IRS2 RPL10L MOCOS L3MBTL4 SMARCAD1 CXCL17 ZBTB38 IQSEC1 SPTAN1 PRDM9 GNA15 GCK GUCA2A RIMS2 NPHS1 ESPNL ANK2 PDE7A PATJ PACSIN1 AGPAT4 SLF2 CCDC112 WDR38 AMOTL1 SERTM2 GPT2 SAA1 FAM161B CHMP6 PTPRU GLP2R ASB5 DUSP9 KYNU TRAPPC3L ASNS ZFR MRPS30 ITGA5 SBSPON HLA-G CORO2A TNIP1 CPE FBXO11 ADAM19 SH3PXD2A DNASE1 TAMALIN GREM1 DCSTAMP GPC1 FCMR MEGF9 MYOM1 AKR1B15 NUP98 SLAMF8 BCAR3 PITPNM3 MCTP2 TMEM115 CLDN34 TUBA3E YWHAG SLC6A1 PDZD8 FCHSD2 SS18L1 KCNK12 AOX1 PKP2 KLHL30 F2RL1 CIITA SLPI FBL MYEOV WDPCP FHAD1 SULF2 OTOG PDE4D ADAMTSL3 GCFC2 FGG SMAD7 CLIP4 MMP9 PTGFR CCL24 ZC3H12C SLC4A7 GHITM SLC39A11 IGFL4 NECTIN4 MRPS23 EXOC6 UNC5A CATIP SMG6 OSMR C1orf53 TMEM167B MGAT3 UGT3A2 RAB21 C21orf91 EIF2B2 OSBPL3 MAPK9 SMARCD2 FABP6 ADAM22 ERVFRD-1 AGXT ALDH4A1 SCN4A SYNPO TAF1B SMCO4 AFAP1L2 RUNX1 DNAJB13 CEP170 RPL21 ALDH1A1 TENM4 MYH11 PTGIS KRT75 CC2D2B ANKRD33B COL24A1 SLC6A6 MCCC2 TGFBI GABRR2 HMGXB4 FANCA PMP22 ARSJ PAX1 SASH1 CYP4F2 IGSF10 CD300E TLE3 MATN2 OLA1 NCKAP5L ME3 F2 LYZL2 TNXB HAS1 CD9 MUC17 NFE2 SLC16A14 PDE10A SFXN5 SEPTIN4 PARD3 FBXO25 SORCS3 CASTOR1 SERPINE3 LTA4H FBLN1 GSDME PPM1B BEND6 VNN1 NEGR1 CNOT6 THUMPD2 SLC25A16 TRERF1 SIRPA BASP1 KRT73 NXN NAV2 ARHGAP28 COL27A1 GRB10 ATP2B4 FNDC7 SSC4D CA10 RHOBTB3 PLEKHM2 UQCC1 SNAI2 LAMA1 HDAC6 ADCY3 DMRTA1 HHAT LOXL4 POU5F1B GRIK4 POLE4 EGR2 RBM33 C1QTNF1 LIMK1 NIPA1 CD81 REG1A ITPR3 GSE1 RGS12 CREB1 FBXO33 ATF7IP CCN4 KATNIP MATCAP2 HRH1 FGF16 MEIS3 CDK18 TSPEAR RIPOR3 OR1N2 VGLL2 ASL ZFR2 FGA BDKRB2 PIGT STK32A POLG CAMK2G MRPS22 XG CSPP1 ANO1 CCDC149 DHFR2 HABP2 PIK3R5 TSPAN13 LIG1 UGP2 NELL2 SDK1 P2RY1 KANSL3 ZBTB7C BRINP2 AOAH EEF1A1 CYB561 TAF1L KIFC3 RARRES1 TPD52L1 KCNMA1 GPR55 MT1X SCG5 ARC MAP3K14 GMPS CLEC18B PRRC2C KDM2B POLR2D AGXT2 MUC16 SEZ6 SMYD4 TAFA2 ABCA13 ATF7IP2 STAT6 SLC25A33 CRISPLD2 CRACD FAT2 DHRS9 AMER2 MET TATDN2 MICAL2 APOC3 MYOF KANK1 APC GARIN3 CLMB CD163 CNTN1 NUSAP1 TGM2 PDCD6 ACTR3C CLSTN1 FUS DNAJB6 CDX4 ANGPTL8 MRRF C2CD2 FBXL4 TMEM273 RNLS DBX1 COL5A1 DNHD1 GRIN2B NTRK1 SLC35G2 JAZF1 ARGLU1 LDHC FAT3 CTNNA1 TRIM5 CABCOCO1 IL17B MUC4 SEZ6L PPP1R16A ATP11B ITPKA SHF NKX2-6 BZW1 ZDHHC2 KBTBD11 TNR PKP1 H3-3A PRKCD MID1 ST7L GNA12 RASD2 GRAMD1B CRYGN TCF7L2 HBE1 IP6K3 MACROH2A1 PPFIA2 FNDC9 SORBS1 TP63 FAM110C LRAT ROR2 CLDN24 ADAM11 PRKAG2 B3GNT3 RFXAP AFAP1L1 PTK2 GLRB FABP7 KRT79 MOCS1 TRIM58 DAPL1 GPR35 ACSL4 PGF HMCN1 WNK1 DNAH8 CLINT1 METTL21A WWC3 GDF10 INSIG1 RAET1E RASSF5 CLIP2 TRABD2B SLC29A3 CHD5 GABRB3 PIK3CG DDX60 IGFL3 ANKRD62 ATP9B KLK8 IL7 PAPPA TMEM92 CIB4 CMIP FAM180A ABHD18 COA6 STARD4 GREB1L SLC39A14 CAPN13 TSPAN18 PARP11 LCLAT1 LRRC31 CRHR1 TF SLC35F3 PPDPFL SH3RF2 CCBE1 GAK KIAA2012 EML2 MCTP1 DLK1 SERPINH1 EPB41L4A BCL2L14 MBL2 TENT5A DAGLB SYT8 VPS53 ADAM30 IL37 CACUL1 PRR5-ARHGAP8 AP2B1 BARX2 BDKRB1 NSG1 IPCEF1 FSTL4 KRT6A STAC SP3 ITSN1 IL2 COL14A1 COBL TIFAB ZCCHC24 SLC1A6 XIAP IER5 LAYN SLC17A3 STAB2 CD28 DAPP1 HRH2 PDE11A RARS1 ATG16L1 E2F7 PPP2R3A SDR9C7 LRRC9 ARHGAP25 EXOC1L FBXW11 COL1A1 RSPO3 CALCB IL17D INAVA LHCGR CPA6 GALNT5 KCNB1 WASL ADRB2 YWHAQ LRRFIP2 ATP1A2 CLIP1 BAHD1 CAPN6 DSCAM DMBT1 TLN2 RAB27B SRI CEP20 HK3 DCAF4L2 CYP1B1 CDC42EP3 KDM4C ACTN1 DDX11 BATF3 ERAP2 SLC18A3 CDK13 MBD2 MCC MLPH SCARF2 CLDN8 GPR139 MOB2 OR4C6 MAP1B ZBTB20 ZNF365 JMJD4 HTR5A TARS1 CFAP61 LGALSL RSPO2 GP6 CXCR4 CFAP45 SLC38A4 ARHGAP15 AKR1E2 CLRN1 CNIH3 DYSF PDZD2 SLC35D1 CUBN MAGEB17 SERPINB11 STEAP3 C3 TSPAN2 SEMA6B XPO1 ZMIZ1 BACE2 TNFSF10 MBTPS2 UGT1A6 ZNF697 DUSP10 FBN3 KLHL29 PAPSS2 CACNA1H WWC1 KY HDAC4 CAMK1D KLK6 ASAH1 GRAMD4 MBOAT2 TMEM72 HERC2 BAHCC1 ADAMTS18 ADAMTS16 PUDP ARTN NPAS2 SEC16B CSNK2A2 ERICH1 CDC14C TMEM100 HDHD2 GLS APOL6 AOC1 WDR1 CYP26B1 ZNF648 MBNL2 MXRA7 CYB5A OSBPL8 CD44 CHD1 WFIKKN1 CELSR1 IL1R2 KANK4 TMEM45B RUNX1T1 DMXL2 GAS6 SLC28A3 ELMO1 PLB1 TSHZ2 GPNMB RNF213 JPH2 AEBP1 HSD17B10 EDN3 NKAIN3 TSPYL5 RASD1 PRSS38 CNTNAP2 PLPP4 CHD6 RFPL2 PLK1 RNF222 ADAMTS10 SLC16A7 SHROOM4 AGR3 DOCK2 MACROD2 YARS1 EHBP1 LVRN DLD IFFO2 SCNN1B PTPRH RGPD3 TAS2R14 PAX8 EPPK1 IGF2BP3 PLXNA1 ANKS1B BICD1 DENND2A ZNF496 GPAM KIAA0930 ATP6V0A4 CYP11B2 LOX RASSF2 SYBU CNOT12 MMADHC CADPS RAB42 OXTR WRN
Column: 41467_2023_44159_MOESM4_ESM.xlsx-Supplementary_Data_17-Unnamed_9
Caption: conducted transcriptomic sequencing (RNA sequencing; RNA-seq) of 287 Japanese RCC cases, including 258 ccRCC, **1**  Supplementary Data 1–25

Paper: PMC10725467 (part 2 of 4)
